Gene lists read by software from the paper's tables and supplementary files (Rummagene). Names were converted to human gene symbols, whatever the organism studied; row order is not kept.

Genes (22): CD40 CD72 EIF3F GAPDH HPRT1 IFIT5 IL10 IL15 IL17F IL22 IL6 LAG3 LOC102723407 MT-CO2 RPS8 SDHA TBP TLR1 TLR3 TLR4 TLR5 TNF
Column: mmc3.xlsx-Tableau_Primers-Table_S2_Sequence_of_the_primers_used_for_gene_expression_profiling_in_the_bursa_of_Fabricius_and_cecal_tonsils

Paper: PMC13544094
